Paper: PMC7153605
Source: Rummagene, which extracts columns of genes from supplementary tables. Genes are given as human symbols even where the study used another organism, and not in the table's order.

Column: nanomaterials-10-00449.nxml--Grid_Name
Caption: of tetrahedral elements and its independence is assured by using various number of elements. **Table 2**  Grid independence test results for three different values of Richardson numbers (Ha = 50, Da = 10−2, ω=−300, AR = 0.25, x0 = 0.5 H, ϕ=0.04)G1G2G3G4G5G6G7
Genes (6): CLIC1, PRB3, BAG6, GPANK1, C6orf47, MSH5
